Paper: PMC6459887
Source: Rummagene, which extracts columns of genes from supplementary tables. Genes are given as human symbols even where the study used another organism, and not in the table's order.

Column: fgene-10-00295.nxml--Gene
Caption: β ≠ 0 and no association with T2DM (P > 0.05) or LD effect (**Table 1**)  Associations of genetic variants with IL-18 and T2DMBCO2SRD5A2DPY30SPASTSLC30A6NLRC4
Genes (6): BCO2 NLRC4 SPAST SLC30A6 DPY30 SRD5A2
